Paper: PMC3638713 (part 30 of 31)
Gene lists read by software from the paper's tables and supplementary files (Rummagene). Names were converted to human gene symbols, whatever the organism studied; row order is not kept.

Column: OTT-6-447-S4.xml.xls-t-test_p-value_threshold_0_05-Unnamed_132
Caption: Health. The fold changes of genes that were upregulated in cancer are also reported (**Supplementary Table 4**)  The fold change of genes that were upregulated in cancer
Genes (1581): GADD45A, FHOD3, TLE3, INTS14, PTTG1, MYCL, COMT, SNX10, FCAR, MYG1, CMC4, KCNJ8, AP4E1, IL33R, KAZN, SEMA4C, MAP4K5, LMNB2, SEPTIN11, EFNB2, KLHL24, ZNF280A, HNRNPU, CFTR, GINS1, DVL3, N4BP2L1, GINS2, ADGRB1, HDGF, EN2, NFKBIA, TRIM28, GRTP1, AREG, STAR, MAP2K1, RFC4, BID, TOP6BL, SULT1C2, SRSF9, HSPG2, GPC4, KRT32, BCL2L11, SAC3D1, CEBPA, FCGR3B, ZBTB35, RFC3, XPNPEP1, CCNJL, GPR39, CCDC198, HNRNPAB, SSBP1, IFIH1, ARHGAP10, CAND1, LGALSL, PSRC1, ATP5F1D, GAS6, FXR1, DSC3, BUB1, ZC3H11A, ATP8B4, HMGA2, GLA, ADAM8, SLC7A11, RPRD1A, TENM4, VIPR2, DPP3, SLC39A2, TEX12, DUX1, RPL10, BCAT1, TTC27, UTP25, CTSV, TNFAIP2, AFG2B, GGH, DCTD, SPOCK3, APOL5, CAMK1D, CDK1, CHODL, PIGG, CLDN16, CLSTN2, ICMT, RNF43, GNAS, NUP58, THNSL1, CCNB2, PLEK2, IFRD1, DONSON, KLK6, IL22RA1, LRP4, TSPY8, ANKRD11, TBC1D19, PMEPA1, RPS26, GJB3, CNIH4, ANKS1B, RHOD, TSSK2, AXIN1, UTP14C, RBPMS, PHB2, CTNND1, PRKDC, CLIP2, SCPEP1, LGR5, CNGB1, TRPC4, SLC5A6, PYCARD, RRM1, PLCB2, AQP4, DNAJC9, CD70, PSPH, KLHL29, NIPSNAP1, GTSE1, MOB4, DNA2, HOMER3, ZNF184, ZNF93, CEP290, DDX31, GRIK3, DNAJB6, UGT1A1, ETF1, ATP7A, ICE2, GAPDH, EGFR, RAD51, GNPAT, PRR5-ARHGAP8, EDN1, MAP2K5, RADX, TBX2, PIAS4, COL1A2, HLTF, HOXD1, TP63, FN3K, DTL, BRSK2, TNFRSF10C, MAPRE3, HCAR3, YBX3, NPIPB3, DKC1, ZNF112, TECPR2, MGAT4B, ITGAV, GTF3C1, MCM3, KIF4A, TMPO, TMEM40, LARP6, PLOD2, MMP9, ZBTB7A, PTCH1, NIF3L1, IL9, CTPS1, NENF, SLC16A6, GATC, SDS, CC2D1A, FGF2, LAMC2, MRPL20, PDGFA, SLC9A5, DENR, RAB13, DNAAF8, CLCA2, TNPO2, CALML5, MMP17, SREK1, METTL2A, WDHD1, VEGFA, PDGFRA, SIM1, TUSC3, CLTB, TSR1, PA2G4, MCM2, TNPO1, IL13RA1, CKS1B, CUL7, CDH4, CHST3, COL5A2, MAGEA2, SPAG5, ATRX, AGFG1, PHTF2, TKT, RPL26L1, MTHFS, LSM5, DUT, PELI1, SBNO1, RASGRP2, DYNC2LI1, FANCL, MCAM, CDH22, BMP7, RARB, POLD2, IL2RA, SAPCD1, PRIM2, IQCJ-SCHIP1, ATIC, WNT4, POU2F3, L3MBTL1, NR2E1, TYK2, NDUFA5, ASPM, PRKG1, POLR2E, DHFR, GPSM2, GABBR2, MIIP, ALDH4A1, NPTX2, RAI14, VAMP1, TPX2, RHEB, TNFSF4, BMP2, FZD7, FOXM1, PRC1, PGD, UCHL3, SCNN1D, CEP170, PLD1, TMLHE, CDC6, OLIG2, ZHX3, CASP2, EIF4E2, AKAP6, PCNA, IGK, TMEM158, PLAU, VSNL1, CACNA1G, SNRPD1, STC2, ZNF223, ATP5MC3, NPAS1, DGKB, TAF1B, MAD2L1, MERTK, ORC3, TROAP, RASSF4, FST, CLDN1, KCNA2, COL5A1, TMEM161A, SKIC8, SNAPC2, PSMD8, AIMP2, IL13RA2, ZFP64, XPOT, CXCL3, NOX4, TM7SF3, AGBL3, JAG1, ACACA, KIAA0930, KCNH1, GJA1, GDAP1, OPRM1, HMGA1, PAIP1, CSE1L, SMC2, STARD7, CCDC51, LRRC1, DBF4, FEZ2, GTPBP3, USP21, SDC2, PPP4R1, CYCS, INPP4A, ODC1, RYR3, ERAL1, B4GALT6, CAPRIN1, CHAF1B, ACKR3, EXOSC5, ADAM12, TIAL1, GPR87, ZNHIT3, ITGB3, CRYBG2, TOP2A, VHL, SPAST, MIER2, UGT1A6, NF1, NEUROG3, ASPN, UBE3B, MMP11, TBC1D2, GLRX3, GRM1, HOXC10, MRPL4, ARHGAP8, AR, NME1, CMAS, CKS2, KIFAP3, PAFAH2, UGT1A4, KATNBL1, RLIG1, SLC22A7, CBR4, ROBO1, KIF2C, C5, GSDME, POSTN, RALA, GPR17, ADGRL1, TLR3, CORO1C, OIP5, LAPTM4B, KRT24, CETP, ADORA2B, RSRC1, MCF2, FJX1, H3-3B, KREMEN2, PRDX2, ZNF205, CDX4, COL3A1, CCND1, ATP2B4, ZNF692, HSPB1, DUX3, TWSG1, BCL7A, HTR2B, NDUFB3, ANAPC1, PARD3, FOSL2, CREM, MRPL11, PPIF, H4C8, ULBP2, CAD, MRPL15, MAST2, THOP1, PDCD5, ANGPTL2, PDCD11, SSX7, NUP54, B3GAT1, ADAM19, ENAH, AP2S1, SMARCD1, BMP8A, MCCC2, GNA13, SSX5, MTAP, SLC29A2, CD84, KIF18A, CHEK2, KIF1A, E2F1, RAD51AP1, KIF3C, TMEM14A, IRF6, GRB10, CRISP1, NCAPD2, PATZ1, FBP2, UBE4B, PLEK, CNTNAP2, RMI1, IGFBP2, IL1B, MARCO, RNASEH2A, YBX1, NAV2, CDCA3, PBX1, NRCAM, UGT1A7, AKT3, KIF25, CS, TOMM40, XRCC4, PKP1, CDC42EP4, COL1A1, GLP2R, PFKM, ACHE, MORC1, HELLS, ACRV1, CCNA2, NPM1, NBN, KDM5B, QKI, SMARCA4, ZCCHC4, GREM1, ADGRB2, ANKH, NEIL3, PIP4K2B, CCZ1B, SMARCD3, BCL2, PSMD10, TFDP2, ABCE1, RIPK4, PDXK, AVEN, EXOG, VASH2, PCDHB6, GON4L, NXT2, KXD1, COA4, PAK4, NAMPT, OLA1, ABCA3, MKKS, TRAIP, CAV2, ATG4B, LTBP4, AOPEP, AGO2, PXDN, C5AR1, PLA2G3, TNFAIP3, EVC, SNAP25, SAMM50, NPM3, STK38L, HOXA10, LRPPRC, LARP4B, KCNG1, PSME4, DDX11, UBE2S, PHF3, RBFOX2, SPARC, PTGER3, MMP3, ATP2C1, CTSD, NUDT1, MST1R, FOXE1, DGKG, TEX11, SORD, EHD2, TRIP6, CCDC30, PDAP1, NEMP1, GBX2, SNX27, KCNC4, TERT, PRR5L, CENPA, STAP2, SFN, NPAT, ZNF544, MCM10, ICAM1, KIF18B, COL6A1, CHD3, ERCC6L, CDKAL1, HNRNPCL1, ORC5, NUP98, TXLNG, YWHAH, RAB6A, ESPN, CRNKL1, HDGFL3, ASIC2, TCEAL9, ERGIC2, FUT1, DKKL1, CSHL1, EIF5A2, DTX2, SNW1, CEL, GABPB1, HOMER1, MTCL1, CDA, TUBB2B, SLC5A3, PLS3, CELSR1, NAP1L1, IL23A, CD200, COLEC10, TKTL1, NMU, MDK, CDK19, CKAP2, GABRA5, SALL1, HROB, FIBP, IL1A, SRPX2, TPST1, MELK, HSPA4L, MYH14, IL36R, RHBDL1, CCL24, H3C2, VRK2, SUMO4, SSX4, UTF1, ANXA4, WNT6, SEH1L, PLXNA1, GRSF1, ANGPT2, POLD1, HEATR1, SRD5A1, MAT2A, BRCA1, NR6A1, FSTL4, HIP1, POLQ, PAXIP1, KIF20B, KIAA0753, AQR, ALG6, FGFR3, RXRA, MRPS17, TRMO, NTHL1, CCT2, ZFP69B, COG5, UXS1, HOXB13, SEMA6B, CSTB, KIF11, MFHAS1, FAP, RPAP1, ANP32A, CXCL8, MLLT10, RTEL1, ENOPH1, CDC25C, C8G, LAMC1, HJURP, NTRK2, CENPN, EPN1, PAK5, TRPV1, SDC1, MOXD1, CEP15, RNF6, TWF1, CELSR2, TTLL5, SIRT6, NNT, KEAP1, ZNF221, SNAI2, ANXA8, BZW1, FAF1, SQLE, DNM1, IDH1, ST13, S100A3, HOXD9, CYC1, ORC6, MAG, PLAT, LMAN2, PUS7, SH3BP2, MTHFD2L, PSMD14, TOP1, PAFAH1B3, FBLN1, HNRNPC, SEC61A2, CUEDC2, CHRNA6, XRCC1, CLEC11A, KIF20A, AURKB, AFF2, SRCAP, PIK3C2A, CFAP68, CRX, CERS6, RAB7A, WRAP73, MLLT11, UBXN4, ZNF713, CEP76, LAMB1, MYO7A, STX6, PRSS2, CCHCR1, FTH1, ZNF771, COX5B, H1-10, MIS18A, SUGP2, GTF3C3, STK24, UST, ATAD2, CRLF2, ACSF2, ABHD11, OTUD4, APOA2, NEK2, SIM2, UMPS, EPHA4, CPNE7, VDAC1, RARG, ITPKA, TMF1, SMARCA2, EIF2S2, MRPS15, LDB3, SSX4B, POP7, ZNF207, CDK13, GLTP, FAAP24, LAMB3, TIGAR, DHRS2, BUB3, EIF1, CHEK1, RET, MLANA, KIF14, GMFB, WNT5B, IL1RN, UPB1, ENPEP, CLPP, LCOR, IQSEC3, PHIP, DDX28, DUSP10, MCM7, RBBP4, PDX1, GNPDA1, SCG2, C8orf33, CDT1, FPR3, NIT2, PRDM4, TFRC, CREB5, PKNOX1, PIK3CB, FN1, IQCE, COL18A1, HMGCR, KCNN1, TFDP1, FOXO3B, SMC4, WSB2, EGFL6, TIMP2, CDK4, APOE, TIMM17B, RCN2, NUSAP1, PYGO1, FSTL3, DUX5, OGDHL, GPI, IGL, STON1-GTF2A1L, FARS2, RNF19A, CYP3A43, NUP205, KIF13A, ARHGAP26, ILF3, RGS12, TNFSF9, EPYC, NMT1, TNFRSF11B, ATG5, PDLIM4, BIRC5, LGALS1, CDH16, TBC1D2B, CSF2, TGS1, SUB1, TMEM132A, HLA-A, TIPRL, BRIP1, MMP14, RALBP1, NRXN1, TPGS2, TIAM1, DUOX1, FSCN1, MYO6, FASLG, KNTC1, ARHGEF4, COL9A1, F2R, DTX3, MFAP2, AP1AR, ZKSCAN5, OR3A2, PDS5A, HOXA7, ATP1B3, PSMA1, HNF4A, TNNI3, EIF5A, SSX2IP, NDC80, TUBG1, PLXNA2, RPL35A, NPRL3, HIVEP1, CROT, CCT6A, CCL11, STRAP, SUSD4, SH3GL2, PIGC, CAV1, PKM, JMJD6, DHX40, MCM3AP, HPRT1, C2CD2, LRRC8B, TRADD, APBA3, GPATCH4, APOBEC2, MAU2, DHX34, APC2, SSH1, MIP, HMGXB4, CDK5, MCM4, TSPY4, GINS3, MIEF1, LPL, TNFRSF9, ASNS, TCF3, CSAG2, NDUFA9, CCNB1, NRDE2, EIF3A, S100A2, SERTAD2, MKI67, NDUFAF1, JAG2, TNFAIP6, AKAP8L, SNRPF, CLCN2, LAMA3, RFC5, RBPJ, FAM124B, TNNT1, WBP11, EPHB1, EMC1, SEMA3D, CSNK2A1, STX3, FERMT1, PAM16, PRRC2C, DST, LETM1, MUC2, GKN1, SYT1, TMEM51, GPR157, TNK2, SCAF11, ECM1, PLK4, RGS16, MMADHC, CKAP5, FLRT1, UBXN7, HDAC2, GALNT11, ABCC1, NDUFS5, CSTA, AP5Z1, DPY19L4, STMN1, WNT5A, GPNMB, PPP1R3A, ITGB6, NXN, SSTR2, COL4A2, SART3, NHERF4, GTF2IRD1, GAD1, ESPL1, KCND2, UBE2C, TUFT1, FKBP4, GP1BB, PDE4C, COX6A1, HOXC6, CAMKK2, MSR1, CLPB, METTL2B, NR2C1, MAPRE1, VGLL1, HS6ST1, COA1, CBX5, ATP6V1C1, TM4SF4, BTNL8, EXOSC4, PLOD3, PARPBP, FBN1, USP49, RHOT1, BARX2, CDC45, TCIM, TRPV5, ZWILCH, FGF1, EFNA4, TTK, SPINT1, RREB1, ABCC9, EVI5, MSX2, TMEM33, CLIC4, ALDOB, RUNX1, NUP107, DEFB4A, PAX8, HSD17B6, UGT1A9, MED13L, MAPKAPK2, CNTFR, POLR2J2, HES1, PSME3, HILPDA, NSDHL, NDUFS8, TULP3, AXL, UTP14A, PAK1, COL17A1, CHRNB4, CDCA8, PSMD1, VIP, POLB, PCLAF, OCA2, SHMT2, MMP20, SOX4, ST18, TBC1D30, CDKN3, ITIH2, ASF1B, COL2A1, FOXO3, MLXIPL, HEMK2, TFAP2C, H2BC15, MRPL42, NCAPG, SLCO2B1, PIPOX, ARHGAP35, SEMA3F, ADM, XPNPEP3, MAPKBP1, RBBP8, DLX4, CDC42BPA, SPC25, DMPK, ADAM22, KIF16B, ADAM7, MMP25, KRT12, OGDH, B4GALT5, CDH13, FANCI, TMEM106C, NDST1, PSMC3IP, NAB1, PTGS2, FEZ1, PIWIL2, CST1, STIL, CSNK1G2, ABCG1, SEPTIN5, MXD1, AK2, RPS19, RAMP1, PTPN13, F11R, GTF2A1L, NUDT11, LCMT2, TBXT, MTCP1, CHAC1, UGT1A3, SYN3, EFNA3, MYH10, FEN1, MYH4, SULF1, ARNT2, TRAF3, CCL3L1, ZNF473, ARPP19, HMG20B, COPS8, SERPINB13, NOD2, PRODH, UBE3A, ZFYVE16, SCHIP1, UGT1A8, FXYD2, PIN4, CDK5R2, ST6GALNAC2, POLR3B, SCLY, UBAP2L, SERBP1, MYO1B, HSPA4, RIN1, ETV5, CAMSAP1, E2F3, NAALAD2, UPK3B, DCLRE1A, TK1, H2AX, BCAT2, SHPK, ASIC4, DOCK4, MMP1, ECD, P4HA1, ZNF165, IL36G, TREM2, LOXL2, FGFR2, BCL2A1, HACD1, C1QBP, EIF4A3, POLL, TRIO, INTS12, UBE2O, UGT1A5, SRPK1, PAQR6, PRMT5, AMMECR1, ANXA10, ABCC5, DDX51, SUGCT, BRCA2, COPS2, TCOF1, VAPB, SLC39A6, GDF9, MINPP1, MDC1, DESI2, NUP50, FKBP1A, SRP72, EPHA3, NOVA2, OLR1, DNAJB4, COL5A3, ZBTB39, TGIF2, CEP135, DOCK9, SLC44A1, KIF23, PEDS1-UBE2V1, PDCL, CLASP1, RECQL5, SLC16A1, STARD5, H2AC25, TRIM36, EIF3B, CENPU, HMMR, WASL, GAS1, FAT2, YRDC, IGF2BP3, LAMA5, TYMS, HEXA, PTK7, SLC8A1, SPAG9, WDR47, KAT6A, MED14, IL12B, LDB1, ANXA8L1, SPIDR, U2SURP, ULK2, PIR, ADA, ESF1, GFRA3, TRIB1, RPL18A, CXCL5, KRT17, ULBP1, PBK, GUF1, LHX2, KCNMB4, LIMS1, PTGES3, SLC9A7, NCAPG2, TMEM38B, BTG3, FGFBP1, PRLR, CEACAM7, FCGR3A, GTF3C2, HMGXB3, TDG, MAGEA2B, NOLC1, RFC2, SLC34A1, ORC4, IGSF3, NSD2, SNN, TIMELESS, TMEFF1, GTF2I, ITM2B, CEP83, ISYNA1, MCOLN1, HOXB7, BYSL, STX1A, NPL, TAPT1, PRUNE1, APOC2, PAQR5, TMEM143, ELOVL6, NRG1, MYBPC1, RIF1, RAPGEFL1, NOL10, ARHGAP28, CCZ1, MSH6, TEAD4, AP3M2, PDE6H, CCDC102B, PPFIBP1, GLCE, PTP4A1, VCAN, CBX8, DNM1L, FSD1, PI3, BUB1B, CALML3, COL7A1, TMEM183A, BZW2, COL4A5, ANAPC10, PSD3, DNAJB1, TMEM135, CCL3, ATP5MF, LAD1, SCRIB, AGRN, DBI, SOX2, TCAF1, GMNN, PON1, NT5M, H2AC11, TRPC6, DNAAF5, PSMG1, INSL3, RSRC2, SMURF1, CACNA1C, PPFIA1, PRSS3, SPAM1, ABHD4, GUCA2B, CSTF1, BRD4, YWHAE, TMSB15B, CRP, CCNE2, MSH5, SLC1A3, SLIRP, COL4A1, MMP28, RAB11A, CHAF1A, SIGLEC7, ABCA1, MMD, LY6D, ARL14, CPSF6, RASAL2, TSPY1, RNF17, MYB, SKP2, ST8SIA3, SERPINE1, SFRP5, PLXNB1, DLG5, CAMK2A, CDC42EP3, EXO1, SPRY4, PRKAR1B, IVNS1ABP, FOXD2, KRT5, ELAVL1, ESM1, PTPN11, LSM4, PAICS, SDC4, GOSR1, CDC25A, ELOVL4, MMP23B, MVK, NUAK1, MYC, PDLIM7, PIMREG, DUSP1, MAP9, CAMSAP2, IL1R2, SERPINB4, SPP1, DERA, THUMPD2, PPIA, MRPL13, TNFRSF10B, MICALL2, NGB, TSPY3, GRIN1, HMX1, IGFBP3, MICAL2, DDB2, TMEM97, NOVA1, MRPL3, INSM1, CUL4B, RBP4, MAPKAPK5, ZWINT, HSPD1, CXCL2, TXNL4A, COL10A1, AGK, FER, GRHL2, ACSM1, KRT15, SGK1, TFB2M, DKK3, MGAT4C, YWHAQ, CHRNA4, HAS1, CAPG, WDR91, GPC1, COX7A2, PMAIP1, ZNF354A, IQCB1, RBFA, CNIH3, SINHCAF, BMP2K, DHX15, TSPAN9, CDY1, RGS2, GAMT, CD80, GGCT, UCK2, TTF2, SLC25A13, TMEM144, SCD, NREP, ZNF225, H2AC17, MTHFR, ADK, CSNK1E, NUP214, RGS10, DNAJC2, AHCY, CCNF, H3C8, FZD6, USP22, SULT1A2, MATR3, MDM2, RMND1, ESR1, ZNF84, PSMB5, HPSE2, PPRC1, WDR41, ADCY1, ITGB1, HNRNPA0, PRRX1, MARCKS, RAC1, APOC1, HFE, TBL1XR1, ECT2, COPE, DMD, DSN1, PCDH8, GNA15, RGS4, MMP10, CALD1, MIF, SIRPA, AIF1, CBFA2T2, OLFM1, CENPF, MYL6B, ADAM23, ADGRA3, CCL1, LGR4, ADAM2, IRGQ, ACVR1B, YWHAZ, AGXT, PIGA, CD44, NLRP2, MME, TBX6, HRG, GDAP1L1, HPX, EMP1, HLA-DPA1, LARP4, INPP1, PPFIA2, NAIP, MDH1, BMP1, GPR45, ZNF286A, ENY2, ATP5F1B, NOTCH3, ARVCF, WDR76, MED1, KITLG, PRAME, CSAG3, WASHC4, TBP, RPLP0, NAT8, MTF2, DEGS1, UBE2V1, HS3ST1, IDE, MEST, PFDN4, DSG2, ATP5PD, MAGEA11, ARHGAP11A, AKR1B1, NUP37, PKDREJ, ZNF195, TRMT61B, TTC22, EXT1, PEX5L, MTX2, RAD52, MMP16, ABCA12, SIPA1L3, UGT1A10, H2BC11, CCL3L3

Column: OTT-6-447-S4.xml.xls-t-test_p-value_threshold_0_05-Unnamed_140
Caption: Health. The fold changes of genes that were upregulated in cancer are also reported (**Supplementary Table 4**)  The fold change of genes that were upregulated in cancer
Genes (1817): ADAM17, SLC44A1, NKTR, GINS4, PHF20L1, FBXO3, ADAR, AKAP10, ZC3H4, PNPLA3, RAE1, ZBED6, SDCBP2, PSMD7, ATP5F1E, TMEM154, ADAM9, UBA6, LSM4, PAXBP1, COPB2, CLRN3, CLIP2, ZNF552, TMEM62, EXOC1, SMAD3, CEACAM6, BECN1, ZNF630, AMPD3, NRF1, MORF4L2, RDH10, PABIR2, RESF1, F11R, PIWIL1, TIPRL, ATP11B, MIS18BP1, KLHL28, AMBRA1, GALNT5, CPSF6, TANC1, GRSF1, IL1RAP, EP400, XPO4, INTS4, ZNF280D, NACA, NRDC, PAK2, ZNF805, HCN3, PDE12, ITPRIPL2, RBM26, MPZL3, GPATCH1, LEPROTL1, CLDN12, CSTF2, MFSD2A, GRHL1, DENND6A, TTK, USP7, PMS1, GADD45GIP1, ATAD2, STARD7, CUL2, CFDP1, IGF2BP2, SPTLC1, PUM2, PPFIA1, INPP4B, TRIM14, HSPA4, CDC50B, NENF, SH2D3C, PCSK6, MIB1, ZNF224, SPICE1, RBM34, PDZK1IP1, OSBPL3, TCHP, ANKRD13C, TMEM92, YOD1, CCDC57, EZR, ERBIN, DHFR, NAP1L1, FAM156B, SNAP23, LIPG, PARP12, ASPH, TCAIM, LUC7L2, UBXN1, CKAP4, HNRNPUL1, HOXC5, B3GALNT1, MRPS6, PPIG, FAM81A, KIF18A, DENR, ZMYM1, MSH5, JUP, MIER2, SUMO1, CASP1, CNIH1, DOCK9, PPP4R1, NPIPB15, CDC20, CTNNA1, SIAE, AREG, SLC12A6, RIT1, PWWP2A, DEPDC1, NCAPG, QRICH1, CTDSPL, IKZF2, PMS2, MPZL1, NACC1, CSK, RUNX2, ERICH1, PSCA, CTTNBP2NL, NDUFA6, RTEL1, IER5L, LRRFIP1, IL1R2, CHD1, IRS1, INO80D, NEMF, LPIN1, ZNF700, SENP1, RASAL1, DLG1, TRIM31, ABHD11, ZFP64, TRIM15, VGLL4, PGAP4, UBA3, CSE1L, UGT1A9, BRCA1, AP4B1, NAA38, SLFN5, SOD1, CTSE, CASP10, TNFSF10, GSK3B, ORC2, HTATIP2, TSPAN3, TSPAN8, TRNT1, GEN1, MACIR, LACTB, BRCC3, APP, SP1, PRPF31, SNX7, UGGT1, RAP1B, LATS2, PHRF1, PRR5L, EPHA10, IRF6, FEN1, GINS1, SNX5, FUBP3, TMEM50B, ZNG1F, KIF13A, PRMT5, CCDC88C, THRA, XPO7, SYT17, ZC3H13, CDK13, ZNF462, C1GALT1C1, OPA3, SART3, TTLL4, HMGN1, UGT1A6, MOCOS, TK1, ARL6IP6, SLC39A10, PIN4, SCARB1, BCAN, TBK1, PKM, ZNF572, TOMM40L, PPFIBP2, COQ7, IL4R, CLPX, DGKD, TMTC4, XAF1, RDM1, ITCH, TMEM80, FOSL2, KPNA2, ANAPC7, TTF2, SFI1, ZGPAT, E2F7, LIF, SMIM15, NUDT15, GINS2, ABCC5, ZFAND6, WSB2, USP33, NDE1, RNF213, SRD5A1, ASPHD2, CYP2J2, TPI1, SARNP, S100A11, ZWILCH, FAM91A1, LPAR5, WASHC2C, AP1G2, MYCBP2, BEAN1, NSFL1C, TRAPPC10, PRKD2, UBE2D3, KIF14, UBE3A, MAGI1, PCLAF, SNRPA1, DYRK2, ZNF215, BORA, CEP128, TRAK1, NFE2L2, CHMP2B, MICAL2, CMPK1, RMI1, ARF6, CDC73, EPS8L2, IK, CPNE8, NKX3-1, SMAD4, ZMYM5, ZNF3, SEPSECS, STK4, FZD5, MESD, ALG6, LYPLA1, FNBP4, HNRNPU, ANKRD10, UXS1, TRAPPC11, CASP3, OCM2, HRH2, PARP8, EIF3M, SERINC5, BCL10, MFSD6, SACK1D, BRK1, CAPRIN1, SAMD9, ZMYND8, CBLC, NHSL1, PRKAA1, C2CD5, CSTPP1, FAT1, SPATS2L, GCNT3, SQSTM1, ALPK1, PLK4, LNPK, CACUL1, TPX2, DBR1, RC3H1, ZNF23, MYH14, DCUN1D1, ACTR3, RAD52, TENT4A, FSD1, NET1, PPARG, LRRC14, GBP3, SLC60A1, ZNF12, ZFP91, FEM1C, LRRC40, FAM133B, FAM241B, MNAT1, NDC1, TTC22, GNPTAB, TMEM165, SPTLC2, SAPCD1, PHLDA2, PIN1, BOC, MYO5C, BACE2, PNP, DTX3L, ZC3H7B, ZNF354C, CHCHD7, CKAP2, CSTB, WHAMM, SCAF11, CAP1, SLC12A7, ZCCHC4, FOXP1, MRPS31, DNAH3, AUTS2, RPAIN, PIGR, IGSF3, RBFOX3, DTX4, IFI16, UGT1A7, KBTBD2, CTPS2, ACOT8, ESPL1, NAA40, HDGF, CELSR1, PHKG2, SLCO4A1, TRMT10C, ACAP2, SLIRP, HELZ2, SMG7, PLS1, H1-0, LIN7C, USP38, ZNF776, BRIP1, CAMK2N1, SLC25A12, CXCL5, STEEP1, H2AX, NEBL, KCNH8, SUN1, TMEM9B, PARP4, S100A6, MAP3K7, PI4K2B, RAB6C, ABRACL, DUSP6, TNFRSF14, RAD51AP1, FERMT1, TRAPPC13, NUP62, NXF2, PTK2, PLCB4, CASP8, TAOK3, RNF149, LRCH3, NFXL1, PRPF40A, PLEKHA6, CEP295, OTULIN, RNF207, ERI2, KRT7, ZKSCAN5, MST1R, MTCL1, LSM14A, SLC44A2, GANC, FANCI, PNPLA8, NPIPB3, CRACD, MYSM1, POU2AF3, SPINT2, BAIAP2L1, SURF1, ARHGAP1, EFNB2, AACS, ERCC5, TJP1, CYP4F2, MCM10, PAK1, TMEM164, VWA5A, RSF1, TNPO1, OTUD4, NUP50, TMEM87B, ZMYM2, SEPTIN7, DYRK1A, GTF3C3, ATP1B1, CCDC30, CCNL1, ARF4, B4GALT4, PEDS1, LMO7, FUT2, TSG101, MTPN, OMA1, KCNMB3, PACRGL, MGLL, CAPN5, TUBGCP3, SLC16A3, RNF141, SOX11, UGT1A4, UFM1, SLC39A4, METTL4, PKD1, COX17, GSS, PSMA7, DBI, TSC1, CASZ1, RAB4B, PCSK7, MAPK1IP1L, CFL1, UPF3B, DNAJC7, CLEC4D, KIF21A, INAVA, CEP192, ADAMTS6, PLEKHA7, BIK, CRIP1, ACOT9, NGRN, MTRR, PAFAH1B2, FKTN, CCNA2, TMEM68, AMMECR1, MYL12B, FOXM1, DNAJC13, PLOD2, DOCK7, KATNBL1, ULBP2, MACC1, MBOAT1, LCORL, PDE11A, ARID3B, SHC1, GCNT7, BCAS1, HSD17B11, KRAS, TSC22D1, DTX2, SBF2, UTP15, DPY19L1, AAGAB, GNAQ, NCAPD2, PDS5A, SLMAP, CDIN1, TFDP1, ELOVL6, SMC4, ITGB1BP2, CARD6, OTUB1, AKR1B10, TRAFD1, ALG2, RSRC1, STK10, SUGP2, MAP3K2, PRDM10, RASAL2, CRYM, TRPM7, BDP1, RFC3, PLD1, PKDCC, RAD21, TSLIG2, SPTAN1, GOLGA6L4, BAZ1B, CCDC14, RAP1GDS1, RUSC1, DDX60L, G3BP1, ANXA3, NIPSNAP3A, OBI1, PHEX, KLHL24, REST, STK39, PAIP1, EHD4, CARD10, TBC1D31, CDCP1, PAK4, SKAP2, HMGCS1, NIF3L1, SRI, YTHDF1, CENPK, GIT2, NIPA2, MAPK6, ENGASE, SULT1C2, RNF34, GTF3C4, HMGCR, KIF15, CFLAR, TAF2, LYSMD4, IKBKB, TM4SF5, MTM1, MCM2, DMXL2, TJP2, REV1, LEMD1, TMBIM1, F2RL1, FANCD2, ZDHHC13, THTPA, PNPO, SKA3, STRBP, CBX5, ZFC3H1, HSD11B2, CTR9, KAT6A, KLF7, SMC6, MGST2, MKKS, LAMTOR3, ZFYVE28, GPR39, NEMP1, JKAMP, CNOT9, PKN2, TMEM53, LPCAT4, PLSCR1, MAL2, PRB4, SLC25A43, MYO6, ENSA, CERS6, ANP32E, MTF2, XYLT1, ALDOC, PRDM4, SLC6A17, SFXN1, DAB1, SRGAP2C, ESYT3, RAD51, GORASP2, ATP10B, CAMK2D, CASKIN1, MTERF3, CENPU, STK24, VPS13A, GFM1, GTF2A2, SLC52A3, CSTF3, TEDC1, FBXO7, KDM2A, SENP5, SON, SUGT1, LRRC57, PGM2L1, TMF1, IFI27, SPA17, EFNA4, TSPAN1, THOC3, ELOVL1, DSN1, VPS29, SLC38A1, GEMIN8, PHACTR2, CORO2A, WASL, RBPMS, TNIK, WDR33, THRAP3, NUP58, PPA2, TFG, ADPRS, USP8, MRPS22, PHC3, PCNA, CNOT4, COIL, SGMS2, GTF2B, SLC25A46, TMEM87A, PERP, SCAMP1, CSNK2A1, PDE4D, NMU, EIF6, ACOXL, ARGLU1, SF3B4, FAM111A, C8orf76, GK, AURKA, SPAG1, ZNF823, NCOA6, QSOX1, RAPGEFL1, ABCC3, SMAD1, PHF14, ITGA6, ZNF765, RIPK2, HNRNPM, C2CD3, NCKAP1, VCPKMT, TWF1, OTUD6B, EIF5B, ATXN7L1, DIS3L2, PSMB7, RREB1, MRPL13, RUNX1, ZNF200, NAPG, METTL3, GPCPD1, ABCC1, CAND1, ZBED5, SLC17A9, DND1, MADD, CNOT8, SLC25A37, MYO7A, MAGOH, CYP51A1, RTP4, AGPS, NAPB, SELENOH, TMEM248, DIS3, TMEM170A, RAB8A, CBLL1, SEH1L, VDAC3, CGN, ZRANB2, RAB12, DNAJB12, GSR, C14orf119, CDK8, PTGFRN, PIP4K2C, PDZD11, PSMA4, RASSF6, USP25, DGCR8, POLR2B, PDSS2, LIPH, MYL5, GLG1, THAP10, OAS3, CHD1L, NCAPH2, EIF4E, TRA2A, GPD2, SUCLA2, PCDH7, TMPRSS3, RNF169, PGK1, ERCC6L, NEK2, ZNF443, LIMA1, CHD2, EFCAB14, H2AC19, LACTB2, RDH5, UHRF1, SMC1A, BUB1B, EMP2, CABLES1, NIPA1, LIG4, ENOPH1, IFNAR2, HK2, LDHA, H2AC18, FOXQ1, TFDP2, SLC41A2, BAG5, KDM5A, NDUFC1, CDH20, KLHL3, CDCA7, UBASH3B, EHBP1L1, TFE3, PROM1, TMBIM4, NPEPL1, GUSB, CDHR5, DQX1, MIS18A, TSN, ZBTB42, TAMM41, YARS2, GTSE1, TPCN2, MPHOSPH8, ANKIB1, ANKRD13A, PPP1R7, BLZF1, INF2, ARHGAP21, TJP3, NUDCD2, PNN, ARAP2, GLMP, CUL4A, TTC39A, DDX39A, KIFC2, MAFK, ARL6IP1, PTPRH, USP10, ZDHHC6, SRSF10, ANKRD22, PTBP3, KHDC4, H2AC6, STK35, PPP6R3, ILDR1, ASH1L, METTL15, DAPP1, SF3A3, OCIAD2, CIT, SDC1, DDAH1, MKI67, THOC2, MCCC2, YWHAZ, WASHC4, BOLA2, F5, ATP6V0E1, MYO15B, KHNYN, SS18L1, RHPN2, ULK4, MVP, SLC7A11, PRR11, CD58, SMAGP, COA1, METTL13, RAB5IF, LRRC8B, TRIQK, ZNF519, TMEM106B, MED7, UBE2A, CCNB1, AUNIP, TPD52, ZNF226, KIF18B, LMTK2, LTO1, NXF2B, LCLAT1, ERBB3, EXPH5, E2F8, MCM4, IFT25, RAMAC, ACYP1, MIPEP, NR2C2, NAPEPLD, PPIP5K1, SLC9A6, HIRA, PEX19, SLC12A2, CDS1, KLF5, TMEM161B, HMGB3, GIPC1, HPS4, REG4, HCCS, CXADR, KMT2E, CHTOP, H3C10, CACYBP, FMR1, PRR15, TMEM267, TP53BP1, POF1B, DUS4L, RAC1, SNW1, NDUFA5, WRNIP1, CNOT2, PPCS, TMEM33, SHROOM1, ATG12, SGO1, PSMB4, PDCL, RDH13, TPP2, NUDT12, PKP4, RAB6A, EED, TFF1, TRIM2, DTD2, CCDC6, ISG20, RFK, PPP4C, H2AZ1, GNG12, CDH1, YWHAB, CEACAM1, NMI, ABHD10, CMTR2, HPSE, RALBP1, CENPC, TCEANC2, FGD4, RPS11, ZNF207, ASB7, HRH1, GSAP, ZDHHC20, B3GNT5, HMGB1, XRCC4, PAN3, FDFT1, GPRC5A, SCOC, SMS, TTF1, OPA1, RAB27B, IRF9, TSPO, VPS50, TRIM66, TANK, NEDD8, SH3D19, RIGI, AKR1C3, SUDS3, FYRD1, TMEM127, IPO9, SAP30L, BEST1, SLC40A1, MFHAS1, NAT1, WDR49, TUG1, TK2, DUT, LRP10, MBD4, KANSL3, USP3, GLYR1, C1orf116, ST3GAL2, LMF1, PRPF40B, SLC35A2, SLFN12, MUC3B, HNRNPA1, XPR1, SLC13A4, ATAD2B, NFATC3, NSUN2, BIRC5, DBP, WDR59, PDZD2, VPS36, ARFIP1, DIDO1, UEVLD, DCK, ACTR2, TMEM219, KANSL1L, VPS13C, MAP4K5, DPP8, SDHC, NSD3, USP6, ZNRF1, RRM1, RBM19, HIBADH, EHD1, ZNF564, CKAP2L, GIGYF2, AQR, UGT1A8, PSMD1, AIMP2, ORC4, SCAF4, SEL1L3, SNX19, SYTL2, OCLN, TOP2A, WDHD1, CREB3L4, TRIM59, NUF2, GALNT7, SLC25A13, TSR1, SSH3, POLE2, PCDH1, TRIB2, DAAM1, SLTM, SMPD1, IFI6, NSUN5, CDK7, SERINC3, PIK3CB, CUL4B, PFN1, RALGAPA2, OGT, STMP1, TMCO4, SNRPF, PPP1R12A, NABP1, CCR6, GK5, ZNF468, NR1I2, TEP1, GABPB1, VNN1, TMEM69, VPS8, GPATCH4, RNF128, PLAC8, PPAT, GNL2, CTCF, ADGRF1, AGPAT3, BICD1, UBE2Z, UGT1A5, MEAK7, KDELR2, PDXDC1, PDLIM5, AKAP9, KPNA3, TMTC2, EXT1, FXYD5, CWC15, TSEN15, ATG13, PKP2, TNFRSF25, IMPA1, CNOT6, GOT2, TMEM260, RTKN2, GZF1, SLC15A4, LGALS3, HYAL1, TM9SF3, SNX6, SEMA7A, PPP2R5C, RAPH1, ARHGAP12, RPE, TRPM4, COPE, ALDOA, RALGAPB, GDAP2, KNOP1, LDAH, UGT1A1, BLCAP, MTX1, NCAPH, CKS1B, STK3, ASAP2, SPCS3, KLK10, HJURP, LRIF1, DCP2, FAM199X, SACK1H, S100P, CYFIP1, SORD, TIMMDC1, LETM2, CARNMT1, ALAS1, TLK1, RACK1, ANXA2, SPHK2, PTPN12, KLHL20, MICU2, DNAJC2, SRGAP1, MSMO1, COPS8, SH3RF1, CTTN, MRPS15, ESRP1, CCDC124, UHMK1, RAB11A, RAP2C, SPOPL, HSPH1, EPS8L1, CCDC148, UBE2K, SLC10A7, GBP1, POMP, LYN, SETD4, TBP, F12, GPBP1L1, ARHGAP32, MVB12A, ACTN4, NUP205, GSDMB, MRPL57, DNAJB14, PRRC1, PER3, VILL, CTCFL, CYP2R1, ZNF93, EBNA1BP2, DLG5, DIP2B, SHFL, NCAPG2, SRA1, MISP, EPM2AIP1, MR1, HPS3, RBM47, PDIA4, SLC35E1, BLM, CTSS, EIF2AK1, ENO2, MRPL46, CKLF, DNASE1L1, SCFD2, CALML4, CD47, ZMPSTE24, MCM6, RBM33, PRRG4, HERC2, CXCL8, EAF1, UBTD2, GLMN, CA8, HIGD1A, SURF4, TMOD3, WASHC2A, PGM2, PDE4DIP, NOP16, ROR1, DROSHA, RIOK3, SBK1, ATP5MC3, STRN, ICA1, APLP2, SP3, DEPTOR, SNX24, IQGAP3, EXOC3, MYO19, METTL26, N4BP2L2, CRYBG2, TPM3, PPME1, NME7, RNF170, CDKN2AIP, FUT6, COPB1, IQGAP1, BCL11B, NPL, NIP7, UBE2Q1, RSPH10B2, MIER3, ALG13, PARPBP, ZNF44, SERBP1, RAP2B, AHNAK2, VRK3, PROCR, KYNU, AFG2A, AFDN, ZBTB1, ABCD3, ETNK1, ETFA, ZSWIM6, ANKHD1-EIF4EBP3, CENPO, SMURF1, SLC38A6, ZDHHC14, AGO2, CELF1, PLEKHA8, VOPP1, SYPL1, SLC26A6, TBL1XR1, FXYD3, BRWD1, MGAT3, SAT1, PDS5B, PRAG1, ZBTB20, BARD1, RELA, TSEN2, XIAP, TENT2, BTBD1, DNAJC17, HSBP1, ZNF398, ADAM10, C11orf24, ZFP41, CLDN4, GAR1, DNAJA4, RCOR3, RNF24, POLG, CTNND1, CHEK1, OGA, TIGAR, ATF7, PRRG1, PRRC2C, ETV3, PLAUR, NUDT16, RPS19, PDCD10, SPG11, TOX3, ATP11A, PTK6, G2E3, HEATR3, SNRPE, SERPINB5, EIF2B5, PML, B3GNT3, NR1D1, TRAPPC6B, HNRNPC, PDCD6, SF3B3, VRK1, RPL10, LDLR, SINHCAF, POC1A, POLR2H, VPS33B, UBE4A, RAB5A, SERF1A, LYZ, BCDIN3D, YPEL1, PRSS12, ACER3, ZNG1B, TARDBP, RNF6, ATP6AP2, EPB41L1, PGGT1B, SEC14L2, USP24, CCNE2, SAMD9L, COQ10B, MGAT2, FASTK, RFX5, NUB1, CAB39, CIP2A, TBX15, TNFRSF21, UGT1A3, MPHOSPH6, GCNT1, SMC2, UBE3B, PREP, RIN2, RPRD2, CEP152, EFNB1, METTL17, RALA, SLC5A1, BTBD10, TUT7, PGRMC2, TFF3, G3BP2, SKA2, MARCHF7, DNAJC24, CYP4F3, FLT1, GJB3, SOX9, PCYOX1L, ESRP2, PCGF3, ARFGEF2, KLHL25, MYNN, EXO1, LRBA, YAE1, ICE1, ANLN, S100A13, TMPRSS4, N4BP1, AP1G1, SESTD1, NUP107, YIPF6, POC1B, UNG, PPP2R3C, TLE4, SDR16C5, AP5M1, SFN, BAZ1A, HAL, NAE1, TRIM29, IRAK3, YIF1B, PATJ, BPNT2, TMEM41B, LNPEP, CHMP1A, NQO1, NFE2L1, SRSF1, FAM156A, TNFRSF10B, DYNLRB1, TMED4, KNTC1, ZNF341, FANCB, RBM12B, PRKCI, TFRC, ERMP1, FAM177A1, NAV1, SLC25A24, APAF1, UCKL1, SPIN1, POC5, PBK, PROM2, MTCH2, DEDD, CNNM4, MED8, LMBRD2, HACD3, FADD, CEMIP2, PANK3, STAG1, DERL1, TCF20, PLLP, C1GALT1, EXOSC2, POLD3, ERN2, CYP3A5, CBR1, TMC5, ATP13A3, BTF3, MRPL52, IFT172, RPL37A, AGGF1, CD300LG, BTBD3, IGSF9, CASP2, FANCA, HIF1AN, NHLRC3, STAU1, FKBP1A, SERF1B, ZNF701, RDH16, GUF1, BCL2L14, GGA1, RFC4, GFPT1, TAGLN2, SMPD3, REEP3, ANKRD12, HLA-F, KNL1, HOXB3, MIOX, B4GALT5, NUP37, DAPK1, PTPN22, MAU2, DHX15, BTG3, MMP28, PRR13, LRCH1, DOCK5, FMN1, PDE4C, AHR, STON2, ZNG1A, FLNB, FUBP1, AFF1, PFKFB2, ABHD18, HOOK3, RUFY2, S100A16, ELF3, ACP3, NANOG, HARS2, CD46, BICDL1, CD164, HECTD1, NOL4L, ARHGAP27, MAST4, GABRE, STK36, SHLD1, CDCA2, CENPI, KCNE3, BCL2L1, URI1, IFI44L, MREG, TES, SOCS4, RALGPS2, POGK, SUMF1, MKLN1, SREK1, PLEKHB2, TDG, PLA2G10, NCSTN, EFNA1, CORO1C, MYL12A, C4orf46, GPX8, CHERP, LGALS4, SGPP2, CDC23, ADAM28, ANAPC4, MTDH, REM2, C1orf52, NDUFB4, SELENBP1, C2orf72, SIRAL1, DENND1B, PRELID2, EHF, TCF7L2, SLC25A44, TACSTD2, AGR2, TMX1, TIMM17A, NAB1, CYP3A43, ANAPC1, ZSCAN29, AFG2B, FAM32A, NEDD4L, TMEM126B, MOB4, ARMC1, GRAMD2B, PLCH1, PIP5K1C, USP14, KIAA1217, MRPL49, CLDN18, HSPA9, PTCD1, OXR1, MAP4K4, TTC23, PPCDC, DOK4, PTTG1IP, XPO1, SP6, FBXO46, SRPK1, ZNF562, MTHFSD, LRRC8A, ITGA2, PSPC1, PITPNA, PGRMC1, GRTP1, FGF20, SP110, ATG16L1, DAP3, COQ2, RAB7A, NPTN, MACROH2A1, PUM1, TNFSF13, LPP, FHL2, PARP6, BHLHE40, MCTP2, GPATCH8, SPG7, PCYT1A, MANSC1, WASHC3, S100A4, ACTR6, RBMXL1, GOLM2, CSNK1A1, RAG2, FRYL, AKAP11, LEAP2, DIAPH3, MX2, BCL2L15, UBQLN2, HOXC6, CSNK1G1, FASTKD3, ZNF600, SRFBP1, HAUS8, RBBP6, RNASEL, ATP2A2, UGT1A10, GRAMD2A, DCTN2, SMG1, FARSA, NUCKS1, CNOT1, TTC39B, CCDC59, DNTTIP1, PPIC, VPS35, STIL, VSIG10, EZH2, DESI2, NRP2, LAMB3, UGCG, RNF114, TOX4, EHHADH, CREB1, USH1C, ALG1, RHBDL2, R3HDM4, IL13RA1, H2BC5, SHCBP1, PIK3C2B, ANKHD1, MUC1, MGST3, EMC8, CEACAM5, MAP3K13, ECT2, TSPAN5, SFPQ, ERO1A, CARD14, PTPRR, TYW5, CPEB2, GART, HNRNPD, COX15, PALB2, CDC42SE1, RASA2, KIF27, POU2F3, NOP58, CEP85, MARVELD2, AGFG2, PTPA, GMDS, FCHO2, SCP2, AIMP1, PHF11, TMCO6, PIAS1, ADGRG1, VPS41, ITGA7, HSH2D, ANP32A, ZNF273, MYOF, SEC24D, TMEM45B
